Source: Rummagene, which extracts columns of genes from supplementary tables. Genes are given as human symbols even where the study used another organism, and not in the table's order.

Genes (143): ACE2, BCL2L1, BECN1, BST2, CANX, CASP1, CAV1, CHMP2A, CHMP2B, CHMP3, CHMP4A, CHMP4B, CHMP4C, CHMP6, CHMP7, CTSL, DDX5, EEF1A1, EP300, FAU, FKBP1A, GALNT1, GANAB, GSK3A, GSK3B, HNRNPA1, IFIH1, IKBKE, IRAK2, IRF3, ITCH, KPNA2, KPNB1, MAP1LC3B, MAVS, MGAT1, MOGS, NFKB1, NFKBIA, NLRP3, NMI, NPIPB3, NPM1, PALS1, PARP10, PARP14, PARP16, PARP4, PARP6, PARP8, PARP9, PCBP2, PDPK1, PIK3C3, PIK3R4, PKLR, PPIA, PPIB, PPIG, PPIH, PRKCSH, PSMC6, PYCARD, RB1, RCAN3, RELA, RIGI, RIPK1, RIPK3, RPS10, RPS11, RPS12, RPS13, RPS14, RPS15, RPS15A, RPS16, RPS17, RPS18, RPS19, RPS2, RPS20, RPS21, RPS23, RPS24, RPS25, RPS26, RPS27, RPS27A, RPS27L, RPS28, RPS29, RPS3, RPS3A, RPS4X, RPS4Y1, RPS4Y2, RPS5, RPS6, RPS7, RPS8, RPS9, RPSA, RUNX1, SERPINE1, SFN, SFTPD, SIKE1, SMAD3, SMAD4, SP1, ST3GAL1, ST3GAL2, ST3GAL3, ST3GAL4, ST6GAL1, ST6GALNAC2, ST6GALNAC3, ST6GALNAC4, STING1, SUMO1, TBK1, TKFC, TLR7, TMPRSS2, TOMM70, TRAF3, TRAF6, TRIM25, UBA52, UBB, UBC, UBE2I, UVRAG, VCP, VHL, YWHAB, YWHAE, YWHAG, YWHAH, YWHAQ, YWHAZ, ZCRB1
Column: BPA-36-e70091-s001.xlsx-S3_GSEA_Gene_Lists-Unnamed_19

Paper: PMC13429302
